Paper: PMC6686570
Source: Rummagene, which extracts columns of genes from supplementary tables. Genes are given as human symbols even where the study used another organism, and not in the table's order.

Column: 12885_2019_5983_MOESM4_ESM.docx-0-gene; 12885_2019_5983_MOESM4_ESM.docx-0-name
Caption: patterns in ceRNA networks. Thus, we chose a hub lncRNA (degree> 5, Additional file **4**)  Table S2. The degree of ceRNA network. (DOCX 18 kb)
Genes (42): PTHLH, ANLN, NAV1, RNF217, ACOT7, MYBL1, COL5A2, ENAH, HOXA10, RELT, EN2, SKIL, RFLNB, MYO5A, APLN, PLSCR3, HAS2, SH2D2A, ADAMTS6, TMC7, C1QTNF6, GNA12, COL7A1, FZD6, MMD, SIAH1, STX1A, COL12A1, CCNE1, CHEK1, ADAMTS7, CDCA4, POGLUT2, LOXL2, KIF23, VAV2, SPRY4, BMP1, CDC25B, P3H2, ENTPD7, HOXC11
